Source: Rummagene, which extracts columns of genes from supplementary tables. Genes are given as human symbols even where the study used another organism, and not in the table's order.

Genes (31): RPL27A SKP2 MRPL11 SNUPN ANKMY1 SEC61B KRR1 TSPAN6 CERCAM H2AX OXNAD1 RANGRF HGH1 SPMIP8 ZFYVE27 PIP5K1B TOR1B EPG5 SEC62 LSR ITSN2 NAA38 SNX19 NMNAT1 POM121 SUSD3 GUSB CEP97 ZDHHC19 MANBAL RNPS1
Column: 12989_2025_642_MOESM2_ESM.xlsx-Old_NPs_vs_Old_Control_Up-Gene_Name

Genes (109): ENDOG TPST1 GNG2 MAPKAPK3 TGFBI SORBS1 NDUFAF4 ALPL PCIF1 TPM4 GTF2A1L CDKN2C DAGLB GOLIM4 PAPSS1 PAPLN AOC3 WDFY2 LAMB1 GANC EDEM3 ITGA8 SERPIND1 ACTB PRNP FBLN5 AIF1 LMNA FKBPL ITGA7 ADCK1 CAVIN1 CYP20A1 DAG1 BCAM METTL1 GABPA COL4A1 JAM2 PTPRA ARB2A SUCO ATM FHL2 SERPINA6 MCAM BSCL2 HSPG2 MPP1 L3HYPDH RBBP5 TPM1 ABLIM1 LTBP1 TMEM115 LAMA1 LAMC1 LAMA2 AP4B1 MECP2 RASA3 COL4A4 BCL2L1 RNF170 BRIX1 CAV2 TINAGL1 MAP2K1 EXOSC2 PNPO AHCTF1 SPTBN1 CDK9 SPTAN1 TADA1 LIPT2 STAG2 INTS10 SENP2 RPS19BP1 SH2B1 NID1 EIF5A2 COQ4 NCAPG2 WDR90 NCBP3 PLPP3 DES FKBP9 TMOD3 NDUFAF1 COL18A1 SMC1A LAMA5 COL4A2 TMEM129 ACTN4 MRPS28 DEPDC5 LAMB2 ITGA1 NID2 VWA1 ARAF TAP2 FBN1 SLC25A22 ANKIB1
Column: 12989_2025_642_MOESM2_ESM.xlsx-Old_NPs_vs_Old_Control_Down-Gene_Name

Genes (72): DDX50 TRA2B TEKT1 MAP2K1 PIK3C2A SRSF9 THRAP3 PAPOLB AKAP4 PBRM1 COIL DUSP22 CATIP PLAAT5 TEX47 GARIN2 NCOR1 NBR1 CEP170 APLF UQCR11 CDC73 XRCC4 SPATA18 ECHDC1 LAMA5 TTC4 CUTA NT5C1B ODF2 WDR44 FAHD1 U2AF1 RABGEF1 CEP112 ACACB ANP32E TMSB4X NAB2 BBS5 SUGP1 DRC3 SRSF6 PRPF40B STK17B PCBD2 FSCN3 GNMT PRPF19 SLC2A1 SAA2 CDC34 SGF29 RBM27 GRN PHKB TSGA10 SAFB2 EPB41L1 GOLT1B POM121 GLE1 COL4A2 WDTC1 SLC35B2 VAMP4 CPNE5 ABHD16B ODF1 RBM10 UBL7 SRSF1
Column: 12989_2025_642_MOESM2_ESM.xlsx-Young_NPs_vs_Young_Control_Up-Gene_Name

Genes (65): ANPEP THY1 TTC24 METTL1 CKS2 MRPL44 POGLUT1 COQ5 ECSIT SCO1 DVL1 CEP295 UBR3 TPK1 LCP1 FTSJ3 MON1A PLPP3 PIP4K2B SCARB1 AQP1 NPEPL1 MRPS25 SMOC1 IGF2R YTHDF1 GAR1 CTPS2 PDZD11 LIMD2 TIMM21 MED27 RPS6KB1 PITPNM2 VPS13B STPG1 MYADM DXO MYL1 REEP1 PNLDC1 MRFAP1 EXOSC6 SGO2 LIMA1 TRIR CLCN3 LMOD1 SMG1 FAM234A MRPS14 C4BPA SIAE PRPS2 ORMDL2 MYBL2 RYBP EFEMP1 CNNM4 BNIP1 DPT DRAP1 ARFRP1 PRM3 DOCK8
Column: 12989_2025_642_MOESM2_ESM.xlsx-Young_NPs_vs_Young_Control_Down-Gene_Name

Genes (20): PIP5K1B RANGRF MRPL11 RNPS1 TOR1B SEC61B H2AX NMNAT1 KRR1 SKP2 ZDHHC19 LSR NAA38 SNUPN ZFYVE27 EPG5 CEP97 GUSB RPL27A SNX19
Column: 12989_2025_642_MOESM3_ESM.xlsx-Old_NPs_vs_Old_Control_Up-geneID

Paper: PMC12548188
